Source: Rummagene, which extracts columns of genes from supplementary tables. Genes are given as human symbols even where the study used another organism, and not in the table's order.

Genes (5): NR1D1 PER2 RORC NONO PER1
Column: 12859_2021_Article_4158.nxml--Clock
Caption: have been generated and made publicly available through the PANTHER (http://www.pantherdb.org/) [28], Reactome (https://reactome.org/) [**1**]  Summary of experimentally validated molecular interactions between the circadian clock and the mammalian cell cycle molecular networksARNTL:CLOCKNR1D1RORGNONOPER1CRY2:TIMPER2

Paper: PMC8114686
